Paper: PMC3224835
Gene lists read by software from the paper's tables and supplementary files (Rummagene). Names were converted to human gene symbols, whatever the organism studied; row order is not kept.

Column: mv-v17-2920.nxml--Gene; mv-v17-2920.nxml--Unnamed_1
Caption: are shown as the fold increase or decrease relative to that of the control. **Table 3**  Confirmation of expression patterns of selected genes by quantitative RT–PCRGene symbolB2MBDNFGADD45BMDM2SCRG1
Genes (5): B2M BDNF GADD45B MDM2 SCRG1
